Paper: PMC4560485
Gene lists read by software from the paper's tables and supplementary files (Rummagene). Names were converted to human gene symbols, whatever the organism studied; row order is not kept.

Column: pone.0136796.s002.xlsx-Supl_Table_2-Unnamed_10; pone.0136796.s001.xlsx-S1Table-Unnamed_1; pone.0136796.s004.xlsx-S4_Table-Unnamed_10
Caption: no associations were seen in other maternal racial/ethnic groups or in the whole sample (**S2 Table**)  Association between mitochondrial genome, pathways, genes and CRC risk by self-reported maternal race/ethnicity and overall.(XLSX)  Click here for additional data file
Genes (13): MT-ATP6, MT-ATP8, MT-CO1, MT-CO2, MT-CO3, MT-CYB, MT-ND1, MT-ND2, MT-ND3, MT-ND4, MT-ND4L, MT-ND5, MT-ND6
